Paper: PMC3591360
Gene lists read by software from the paper's tables and supplementary files (Rummagene). Names were converted to human gene symbols, whatever the organism studied; row order is not kept.

Column: pone.0058966.s002.doc-0-Fold_Changes; pone.0058966.s002.doc-0-Unnamed_8; pone.0058966.s002.doc-1-Raw_Ct_Values
Caption: 4 genes in CD4 T cells: Il17f, Il22, Il23r, and Il21 (Table 2 and **Table S2**)  Quantitative RT-PCR Th17 Array data set for purified CD4 T cells and B cells isolated from stimulated and non-stimulated BT co-cultures. Quantitative RT-PCR gene expression data from CD4 T and B cell populations purified by FACS after three days in co-culture with α-IgM and SAg stimulation. Data normalized to b-actin expression levels and presented as fold change (above) and raw Ct values (below) are shown. Gene expression data are from 3 independent donor pools of stimulated BT co-cultures compared to cells isolated from non-stimulated BT co-cultures.(DOC)  Click here for additional data file
Genes (88): IL3, ISG20, CSF2, IL5, IL17F, CCL20, CD3G, IL17RE, TNF, IL21, GATA3, IL2, MMP3, IL6, CEBPB, CCL2, CXCL12, SOCS3, IL27, NFATC2, FOXP3, CCL22, TRAF6, IL6R, IL4, STAT4, CD3E, CXCL8, CD8A, IL12RB2, CCL7, IL1B, STAT5A, JAK2, RPL13A, CD28, IL25, IL17RB, IL23R, SOCS1, JAK1, B2M, CXCL5, IL12B, IL17A, CX3CL1, IL7R, CD40LG, TLR4, ICAM1, HPRT1, CD3D, CLEC7A, STAT3, YY1, IL18, IL23A, MMP13, IL17C, CXCL2, CACYBP, IL13, RORC, IL15, TIRAP, CD4, IL12RB1, CXCL6, STAT6, ICOS, SYK, TGFB1, NFKB1, CSF3, IFNG, IL17D, CXCL1, CD247, TBX21, ACTB, CD34, IL17RC, S1PR1, IL22, CCL1, MMP9, IL10, IL17RD

Column: pone.0058966.pdf-1-Gene
Genes (9): TYMS, TOP2A, AURKB, PCLAF, SCD, IL17F, CD1C, FASN, UHRF1

Column: pone.0058966.pdf-2-CD4_T
Genes (10): IL17F, IL2, IL22, IL21, CCL20, IL23R, IL17A, IL5, IL27, TLR4

Column: pone.0058966.pdf-2-B_Cells
Genes (10): IL12RB2, CX3CL1, CSF2, CCL20, CCL1, IL17F, ICAM1, STAT4, CCL22, CCL2
